Paper: PMC11003984
Source: Rummagene, which extracts columns of genes from supplementary tables. Genes are given as human symbols even where the study used another organism, and not in the table's order.

Column: 41540_2024_366_MOESM2_ESM.xlsx-TFsWithAnnoted_pathway-TF; 41540_2024_366_MOESM3_ESM.xlsx-targetGenes_by_TF-Transcription_Factors
Genes (29): ATM, CTBP1, DNMT1, DNMT3A, E2F1, E2F2, E2F4, E2F5, EBF1, ETS2, GATA1, IRF3, IRF7, MCM3, MCM5, MYBL2, MYC, MYCN, NFIC, PAX5, POU2F1, RARA, RB1, SMARCA4, STAT3, TFDP1, TP53, TP63, USF2
